Gene lists read by software from the paper's tables and supplementary files (Rummagene). Names were converted to human gene symbols, whatever the organism studied; row order is not kept.

Genes (2114): AAK1, AAMP, ABCC3, ABHD17A, ABHD5, ABI3, ABRACL, ABTB1, ACAA1, ACO2, ACOT9, ACP5, ACSL1, ACTB, ACTG1, ACTN1, ACTN4, ACTR2, ACTR3, ADA, ADA2, ADAM15, ADAR, ADCY7, ADD1, ADGRE1, ADGRE2, ADGRE5, ADI1, ADISSP, ADM, ADRB2, ADSS2, AFF4, AGFG1, AGPAT3, AGTPBP1, AGTRAP, AHCYL1, AHR, AIDA, AIF1, AIG1, AIMP1, AKAP9, AKIRIN1, AKIRIN2, AKR1A1, ALDH16A1, ALDH1A1, ALDH2, ALKBH7, ALOX5AP, AMD1, AMPD2, ANAPC16, ANKH, ANKRD10, ANKRD11, ANKRD12, ANKRD13D, ANKRD28, ANKRD44, ANP32B, ANPEP, ANTKMT, ANXA1, ANXA11, ANXA2, ANXA4, ANXA5, ANXA7, AOAH, AP1S2, AP2A1, AP2S1, AP5B1, APAF1, APBB1IP, APEX1, APH1A, APLP2, APMAP, APOBEC3A, APOBEC3G, APOL6, APRT, AQP9, ARAP1, ARAP2, AREG, ARF1, ARF4, ARF5, ARF6, ARHGAP1, ARHGAP26, ARHGAP4, ARHGDIA, ARHGDIB, ARHGEF1, ARHGEF40, ARID3A, ARID4B, ARID5B, ARK2N, ARL4A, ARL4C, ARL5B, ARL6IP4, ARL6IP5, ARMH1, ARPC1A, ARPC1B, ARPC2, ARPC3, ARPC5, ARPC5L, ARRB1, ARRB2, ARRDC2, ARRDC3, ARSA, ASAH1, ASAP1, ASGR1, ASGR2, ASPH, ATF3, ATF6B, ATF7IP, ATG101, ATG16L2, ATG2A, ATG3, ATM, ATOX1, ATP13A3, ATP1A1, ATP1B3, ATP2B1, ATP5F1B, ATP5F1C, ATP5F1E, ATP5IF1, ATP5MC3, ATP5ME, ATP5MF, ATP5MG, ATP5MJ, ATP5MK, ATP5PB, ATP5PD, ATP5PF, ATP6V0A1, ATP6V0D1, ATP6V0E1, ATP6V1F, ATP6V1G1, ATP6V1H, ATRX, ATXN2L, AURKAIP1, B2M, BACH1, BAG1, BAG6, BANF1, BASP1, BATF3, BAX, BAZ1A, BBLN, BBX, BCAS2, BCL2A1, BCLAF1, BFAR, BHLHE40, BID, BIN1, BIN2, BIRC2, BIRC3, BLOC1S1, BLOC1S6, BLTP1, BLVRB, BNIP2, BNIP3L, BOD1L1, BORCS5, BORCS7, BPTF, BRD2, BRD3, BRI3, BRIX1, BRK1, BROX, BST1, BST2, BTF3, BTG1, BTG2, BTN3A2, BUB3, BZW1, BZW2, C11orf21, C11orf58, C12orf57, C19orf38, C19orf53, C1D, C1QA, C1orf122, C1orf162, C1orf56, C3AR1, C5AR1, C5AR2, C6orf62, C8orf33, C9orf72, C9orf78, CACUL1, CACYBP, CALHM6, CALM1, CALM2, CALM3, CALR, CAMK1, CANX, CAP1, CAPG, CAPN2, CAPNS1, CAPZA2, CAPZB, CARD16, CARD8, CARS2, CASP4, CASP5, CAST, CAT, CBFA2T3, CCAR1, CCDC12, CCDC59, CCDC69, CCDC71L, CCDC88A, CCDC88C, CCL3, CCL3L1, CCL4, CCM2, CCND3, CCNH, CCNI, CCNK, CCNL1, CCNY, CCPG1, CCR1, CCT2, CCT3, CCT4, CCT5, CCT7, CCZ1, CD14, CD164, CD1D, CD2BP2, CD300A, CD300C, CD300E, CD300LB, CD302, CD33, CD36, CD37, CD4, CD40, CD44, CD47, CD48, CD52, CD53, CD55, CD58, CD63, CD68, CD69, CD7, CD74, CD79B, CD81, CD83, CDA, CDC42, CDC42EP3, CDC42SE1, CDC42SE2, CDC5L, CDH23, CDIP1, CDK2AP2, CDK6, CDKN1A, CDKN1B, CDKN1C, CDKN2D, CDV3, CEACAM3, CEBPB, CEBPD, CEBPZ, CELF2, CEMIP2, CEP63, CEPT1, CERK, CERS5, CES1, CETN2, CFD, CFL1, CFLAR, CFP, CHCHD10, CHCHD2, CHCHD5, CHD4, CHD9, CHKA, CHLSN, CHMP1B, CHMP4A, CHP1, CHST15, CHST2, CHST7, CHSY1, CIAO2B, CIB1, CIITA, CIMAP1B, CIRBP, CITED2, CKAP4, CKB, CKLF, CKS1B, CLEC12A, CLEC2B, CLEC4D, CLEC4E, CLEC7A, CLIC1, CLIP1, CLK1, CLMN, CLNS1A, CLTB, CLTC, CMC1, CMTM3, CMTM6, CNBP, CNDP2, CNEP1R1, CNIH4, CNN2, CNOT2, CNOT6L, CNPPD1, CNPY3, COA1, COMMD6, COMMD7, COMT, COPB1, COPE, COPS3, COPS6, COPS9, COQ10B, COQ7, CORO1A, CORO1B, COTL1, COX4I1, COX5B, COX6A1, COX6B1, COX6C, COX7A2L, COX7B, COX7C, COX8A, COXFA4, CPD, CPEB4, CPM, CPNE1, CPVL, CR1, CRBN, CREB5, CREG1, CRIP1, CRISPLD2, CRTAP, CRYBG1, CSDE1, CSF1R, CSF2RB, CSF3R, CSGALNACT2, CSK, CSNK1A1, CSNK1D, CSNK1G2, CSNK2A1, CSNK2B, CSRNP1, CST3, CSTA, CSTB, CTBP2, CTNNB1, CTNNBL1, CTSA, CTSB, CTSC, CTSD, CTSH, CTSL, CTSS, CTSZ, CUL3, CUX1, CWC15, CWC25, CX3CR1, CXCL16, CXCL2, CXCL3, CXCL8, CXCR4, CXXC5, CYB561A3, CYB561D2, CYB5R3, CYBA, CYBB, CYC1, CYCS, CYFIP1, CYFIP2, CYLD, CYP1B1, CYP27A1, CYRIA, CYRIB, CYTH4, CYTIP, DAPK1, DAZAP2, DBI, DBNL, DCTN3, DCTPP1, DDAH2, DDHD1, DDIT3, DDIT4, DDT, DDX18, DDX21, DDX24, DDX39B, DDX3X, DDX46, DDX5, DDX6, DECR1, DEDD2, DEK, DENND10, DENND3, DHRS7, DIAPH2, DMAC2L, DMXL2, DNAJA1, DNAJB12, DNAJB6, DNAJC19, DNAJC2, DNAJC3, DNAJC8, DNASE1L1, DNASE2, DNMT1, DNPH1, DNTTIP2, DOCK5, DOCK8, DOK2, DOT1L, DPYD, DPYSL2, DRAP1, DSTN, DUSP1, DUSP2, DUSP5, DUSP6, DUT, DYNC1H1, DYNC1LI1, DYNLL1, DYNLL2, DYNLRB1, DYNLT1, DYSF, EAF1, EAF2, EAPP, ECH1, ECHDC1, ECHS1, EEA1, EEF1A1, EEF1B2, EEF1D, EEF2, EFHD2, EGR1, EHBP1L1, EHD4, EID1, EIF1, EIF1AX, EIF1B, EIF2AK2, EIF3A, EIF3B, EIF3D, EIF3E, EIF3F, EIF3G, EIF3H, EIF3I, EIF3K, EIF3L, EIF3M, EIF4A1, EIF4A2, EIF4A3, EIF4B, EIF4E, EIF4E2, EIF4E3, EIF4EBP2, EIF4G1, EIF4G2, EIF4H, EIF5, EIF5A, EIF5B, EIF6, ELF1, ELF2, ELOB, EMC10, EMC7, EML4, EMP3, ENO1, ENSA, ENTPD1, ENY2, EP300, EPB41L3, EPC1, EPN1, ERBIN, EREG, ERGIC1, ERH, ERP44, ESCO1, ESYT1, ESYT2, ETF1, ETFA, ETFB, ETHE1, ETS1, ETS2, EVI2A, EVI2B, EVL, EZR, F13A1, F5, FABP5, FAM107B, FAM110A, FAM111A, FAM133B, FAM162A, FAM32A, FAM50A, FAM53B, FAM89B, FAM91A1, FAR1, FAU, FBP1, FBXL5, FBXO22, FBXO9, FBXW5, FCER1G, FCGR1A, FCGR2A, FCGR3A, FCGRT, FCN1, FDPS, FDX1, FERMT3, FES, FFAR2, FGD2, FGL2, FGR, FIBP, FIS1, FKBP1A, FKBP2, FKBP5, FKBP8, FLI1, FLII, FMNL1, FMNL2, FMR1, FNDC3B, FOLR3, FOS, FOSB, FOSL2, FOXN3, FOXO3, FOXP1, FRAT2, FTH1, FTL, FUNDC2, FUOM, FUS, FXR1, FXYD5, FYB1, FYN, G0S2, G3BP2, GAA, GABARAPL1, GABARAPL2, GADD45B, GADD45GIP1, GALNT10, GAPDH, GAPVD1, GAS7, GATAD2A, GBP1, GBP2, GBP4, GBP5, GCA, GCC2, GCH1, GDI2, GHITM, GIMAP1, GIMAP2, GIMAP4, GIMAP7, GINM1, GK, GLIPR1, GLIPR2, GLRX, GLS, GLT1D1, GLUD1, GM2A, GMFG, GMIP, GNAI2, GNAI3, GNAQ, GNAS, GNB2, GNG2, GNG5, GNGT2, GNL1, GNLY, GOLGA4, GOLPH3, GPBAR1, GPCPD1, GPI, GPR137B, GPR155, GPR183, GPR65, GPRIN3, GPSM3, GPX4, GRAMD1A, GRB2, GRHPR, GRINA, GRK2, GRK3, GRK6, GRN, GSPT1, GSTK1, GSTO1, GSTP1, GTF2I, GTF3A, GTF3C6, GTPBP4, GTPBP6, GUK1, GUSB, GXYLT1, GYPC, GZF1, H1-10, H2AC25, H2AZ1, H2AZ2, H3-3A, H3-3B, HACD4, HAGH, HAPSTR1, HAVCR2, HAX1, HCAR2, HCAR3, HCK, HCLS1, HCST, HEBP1, HECA, HECTD1, HEG1, HELZ, HERC5, HERPUD1, HERPUD2, HES1, HES4, HEXB, HHEX, HIC1, HIF1A, HIGD2A, HINT1, HIPK3, HK1, HK2, HK3, HLA-A, HLA-B, HLA-C, HLA-DMA, HLA-DMB, HLA-DPA1, HLA-DPB1, HLA-DQA1, HLA-DQB1, HLA-DRA, HLA-DRB1, HLA-DRB5, HLA-E, HLA-F, HM13, HMG20B, HMGB2, HMGN1, HMGN2, HMOX1, HNRNPA0, HNRNPA1, HNRNPA2B1, HNRNPA3, HNRNPAB, HNRNPC, HNRNPD, HNRNPDL, HNRNPH3, HNRNPK, HNRNPM, HNRNPR, HNRNPU, HNRNPUL1, HP1BP3, HSBP1, HSD17B11, HSP90AA1, HSP90AB1, HSP90B1, HSPA1A, HSPA5, HSPA8, HSPB1, HSPD1, HSPE1, HSPH1, HYCC1, IAH1, IARS2, ICAM1, ICAM2, ICAM3, ICAM4, ID1, ID2, IDH2, IDH3G, IDI1, IDS, IER2, IER3, IER5, IER5L, IFI16, IFI30, IFI35, IFI44L, IFI6, IFIT2, IFIT3, IFITM1, IFITM2, IFITM3, IFNAR1, IFNAR2, IFNGR1, IFRD1, IFT57, IGF2R, IGSF6, IKZF1, IL10RA, IL15, IL1B, IL2RG, IL3RA, IL6R, ILF3, ILK, IMP3, IMPDH2, ING2, INPP5D, INSIG1, INTS6, IQGAP2, IRAK1, IRAK3, IRF1, IRF2BP2, IRF3, IRF7, IRF8, IRS2, ISCU, ISG15, ISG20, IST1, ITGA4, ITGA5, ITGAL, ITGAX, ITGB1, ITGB2, ITM2B, ITPA, ITPK1, JAK1, JAML, JARID2, JDP2, JMJD1C, JOSD1, JPT1, JUN, JUNB, JUND, JUP, KANSL1, KAT6B, KBTBD2, KCMF1, KCNMA1, KCTD12, KDM1B, KDM6B, KDM7A, KIAA0930, KIAA1143, KIF13A, KIF2A, KIN, KLF10, KLF11, KLF13, KLF2, KLF3, KLF4, KLF6, KLF9, KLHL15, KMT2C, KPNA2, KPNA4, KPNB1, KRIT1, KRR1, KRT10, KTN1, LAMTOR1, LAMTOR2, LAMTOR4, LAP3, LAPTM4A, LAPTM5, LARP1, LARP7, LCOR, LCP1, LCP2, LDHA, LDHB, LEPROTL1, LETMD1, LFNG, LGALS1, LGALS2, LGALS3, LGALS3BP, LGALS8, LGALS9, LILRA1, LILRA2, LILRA5, LILRB1, LILRB2, LILRB4, LIMD2, LIMS1, LIPA, LITAF, LMO2, LNPEP, LPAR6, LPGAT1, LPP, LRP1, LRP10, LRPAP1, LRRC25, LRRFIP1, LRRK2, LSM10, LSM12, LSM3, LSM4, LSM5, LSM6, LSM7, LSM8, LSP1, LST1, LTA4H, LTB, LUC7L3, LY6E, LY86, LYL1, LYN, LYPD2, LYST, LYZ, M6PR, MACF1, MACROH2A1, MAD1L1, MAF, MAF1, MAFB, MAGED2, MAP1LC3B, MAP2K2, MAP3K11, MAP3K3, MAP3K7CL, MAP3K8, MAPK1, MAPK6, MAPKAPK3, MAPRE1, MARCKS, MARCKSL1, MARCO, MARK2, MAT2A, MBD2, MBNL1, MBOAT7, MBP, MCOLN1, MCRIP1, MCRIP2, MDH2, MDM4, ME2, MECP2, MED10, MED11, MED13L, MEF2C, MEF2D, MEGF9, METTL26, METTL9, MFSD1, MFSD12, MGAT1, MGLL, MGST1, MGST3, MICAL1, MICAL2, MICOS10, MICOS13, MID1IP1, MIDN, MIEN1, MIF, MIS18BP1, MKNK2, MKRN1, MLEC, MLXIP, MMADHC, MNDA, MOB1A, MORF4L1, MPC1, MPDU1, MPEG1, MPHOSPH10, MPHOSPH8, MRFAP1, MRPL18, MRPL21, MRPL33, MRPL41, MRPL47, MRPL51, MRPL54, MRPS10, MRPS12, MRPS18B, MRPS21, MRPS35, MS4A4A, MS4A6A, MS4A7, MSN, MSR1, MSRB1, MT-ATP6, MT-ATP8, MT-CO1, MT-CO2, MT-CO3, MT-CYB, MT-ND1, MT-ND2, MT-ND3, MT-ND4, MT-ND4L, MT-ND5, MT-ND6, MT2A, MTCH1, MTDH, MTPN, MTSS1, MTX1, MX1, MYADM, MYCBP2, MYD88, MYDGF, MYH9, MYL12A, MYL12B, MYL6, MYLIP, MYO1F, MYO1G, MYO5A, MYO9B, MZT2A, MZT2B, N4BP2, N4BP2L2, NAAA, NABP1, NACA, NAGA, NAGK, NAMPT, NAP1L1, NAP1L4, NAPRT, NASP, NBDY, NCBP2, NCF1, NCF2, NCF4, NCKAP1L, NCOA1, NCOA2, NCOA3, NCOA4, NCOR2, NDEL1, NDFIP1, NDRG1, NDUFA1, NDUFA10, NDUFA12, NDUFA13, NDUFA2, NDUFA5, NDUFA6, NDUFAB1, NDUFAF3, NDUFAF8, NDUFB10, NDUFB11, NDUFB2, NDUFB3, NDUFB4, NDUFB7, NDUFB9, NDUFC1, NDUFC2, NDUFS4, NDUFS6, NDUFV2, NECAP2, NEDD9, NENF, NEU1, NEURL1, NFAM1, NFAT5, NFATC1, NFATC2IP, NFE2, NFE2L2, NFKBIA, NFKBID, NFKBIZ, NHERF1, NIBAN1, NICOL1, NIFK, NINJ1, NIPA2, NKG7, NKTR, NLRP1, NLRP12, NLRP3, NMD3, NME1, NME3, NMI, NOC2L, NOL4L, NOL7, NOP53, NOP58, NOSIP, NPC2, NPM1, NR4A1, NR4A2, NR4A3, NRBP1, NRIP3, NRROS, NSA2, NSMCE3, NSMF, NSUN6, NT5C, NT5C2, NTAN1, NUB1, NUBP1, NUCB1, NUCB2, NUCKS1, NUDT1, NUDT16, OARD1, OAS1, OAZ1, OAZ2, ODF2L, OGDH, OGFRL1, OGT, OLIG1, ORAI1, ORAI3, ORMDL1, OSBPL8, OST4, OSTC, OSTF1, OTUD1, OTULIN, P2RX1, P2RY13, PA2G4, PABPC1, PABPC4, PADI2, PADI4, PAFAH1B1, PAG1, PAIP2, PAK1, PAK2, PARK7, PARP1, PARP14, PARVG, PAXX, PBXIP1, PCBP1, PCBP2, PCGF5, PCMT1, PCNP, PDCD4, PDCD5, PDCL3, PDE4A, PDIA3, PDIA6, PDLIM5, PDPK1, PEA15, PEBP1, PECAM1, PELI1, PEPD, PER1, PET100, PFDN1, PFDN2, PFDN5, PFKFB3, PFKL, PFN1, PGAM1, PGD, PGK1, PGLS, PHACTR1, PHACTR2, PHB1, PHB2, PHF1, PHF19, PHF3, PHKB, PHLDA1, PHPT1, PHTF2, PI4K2A, PICALM, PID1, PIEZO1, PIK3CG, PIK3IP1, PIK3R1, PILRA, PIM3, PIP4K2A, PITHD1, PKN1, PLAAT3, PLAAT4, PLAC8, PLAUR, PLBD1, PLCB2, PLCG2, PLD4, PLEK, PLEKHA2, PLEKHJ1, PLIN2, PLIN3, PLP2, PLSCR1, PLXNB2, PLXNC1, PMAIP1, PMVK, PNISR, PNN, PNP, PNPLA6, PNPLA8, PNRC1, POGZ, POLE4, POLR1F, POLR2I, POLR2J, POLR2L, POLR3GL, POMP, POU2F2, PPA1, PPARGC1B, PPCDC, PPCS, PPDPF, PPIA, PPIB, PPIF, PPIG, PPM1F, PPM1N, PPP1CA, PPP1R14B, PPP1R18, PPP1R2, PPP2R5A, PPP2R5C, PPP4R3A, PPT1, PRADC1, PRDM2, PRDX1, PRDX3, PRDX4, PRELID1, PRKAG2, PRKAR1A, PRKCB, PRKCD, PRKX, PRMT2, PRNP, PRPF38B, PRPF40A, PRR13, PRR5, PRRC2C, PSAP, PSEN1, PSIP1, PSMA2, PSMA3, PSMA4, PSMA5, PSMA7, PSMB1, PSMB10, PSMB3, PSMB6, PSMB8, PSMB9, PSMC2, PSMC3, PSMC4, PSMC5, PSMC6, PSMD12, PSMD2, PSMD4, PSMD7, PSMD8, PSME1, PSME2, PSME4, PSTPIP1, PTBP1, PTCH2, PTEN, PTGER4, PTGES3, PTGS2, PTMA, PTP4A1, PTP4A2, PTP4A3, PTPN1, PTPN12, PTPN6, PTPRC, PTPRJ, PTX3, PUF60, PWWP2B, PYCARD, PYURF, QKI, QPCT, RAB10, RAB11FIP1, RAB1A, RAB21, RAB27A, RAB29, RAB2A, RAB31, RAB32, RAB37, RAB5C, RAB7A, RAB8A, RABEP1, RABGAP1L, RABGEF1, RABGGTB, RAC1, RAC2, RACK1, RALB, RALY, RAN, RANBP1, RANBP2, RAP1A, RAP1B, RAP2A, RAP2B, RAPGEF1, RARA, RASAL3, RASGEF1B, RASGRP2, RASSF1, RASSF5, RB1CC1, RBBP4, RBBP6, RBM23, RBM25, RBM3, RBM38, RBM39, RBM8A, RBP7, RBX1, RCC2, RCOR1, RCSD1, REEP5, REL, RELT, REST, RETN, RFC1, RFLNB, RFTN1, RGCC, RGS1, RGS10, RGS12, RGS18, RGS19, RGS2, RHEB, RHOA, RHOB, RHOC, RHOF, RHOG, RHOT1, RICTOR, RILPL2, RIN3, RIOK3, RIPK2, RIPOR2, RIT1, RNASE2, RNASE6, RNASET2, RNF114, RNF126, RNF13, RNF139, RNF144B, RNF145, RNF149, RNF168, RNF187, RNF19A, RNF213, RNH1, RNMT, RNPS1, ROGDI, ROMO1, RPA3, RPL10, RPL10A, RPL11, RPL12, RPL13, RPL13A, RPL14, RPL15, RPL18, RPL18A, RPL19, RPL21, RPL22, RPL22L1, RPL23, RPL23A, RPL24, RPL26, RPL27, RPL27A, RPL28, RPL29, RPL3, RPL30, RPL31, RPL32, RPL34, RPL35, RPL35A, RPL36, RPL36A, RPL36AL, RPL37, RPL37A, RPL38, RPL39, RPL4, RPL41, RPL5, RPL6, RPL7, RPL7A, RPL8, RPL9, RPLP0, RPLP1, RPLP2, RPN2, RPS10, RPS11, RPS12, RPS13, RPS14, RPS15, RPS15A, RPS16, RPS18, RPS19, RPS2, RPS20, RPS21, RPS23, RPS24, RPS25, RPS26, RPS27, RPS27A, RPS27L, RPS28, RPS29, RPS3, RPS3A, RPS4X, RPS5, RPS6, RPS7, RPS8, RPS9, RPSA, RRAS, RRP12, RSF1, RSL1D1, RSL24D1, RSRP1, RTF2, RTN3, RTN4, RUNX1, RUNX3, RXRA, RYBP, S100A11, S100A12, S100A4, S100A6, S100A8, S1PR3, S1PR4, SAMD9, SAMHD1, SAMSN1, SAP18, SAP30, SAR1A, SARAF, SASH1, SASH3, SAT1, SAT2, SATB1, SBDS, SCAF11, SCARB2, SCIMP, SCML1, SCO1, SDCBP, SDHB, SEC11A, SEC11C, SEC14L1, SEC61B, SEC62, SECTM1, SEL1L, SELENOH, SELENOK, SELENOS, SELENOW, SELL, SELPLG, SEM1, SENP6, SERBP1, SERF2, SERP1, SERPINA1, SERPINB1, SERPINB2, SERPINB9, SERTAD1, SERTAD2, SERTAD3, SESN3, SET, SF1, SF3A1, SF3B6, SFMBT2, SFPQ, SFT2D1, SFT2D2, SGK1, SGPP1, SH2B2, SH2B3, SH2D3C, SH3BGRL, SH3BGRL3, SH3BP1, SH3BP2, SH3GLB1, SH3KBP1, SHFL, SIDT2, SIGLEC10, SINHCAF, SIRPB1, SIVA1, SKAP2, SKP1, SLAMF7, SLC11A1, SLC16A3, SLC1A5, SLC20A1, SLC25A3, SLC25A37, SLC25A5, SLC25A6, SLC2A3, SLC2A6, SLC31A2, SLC35E1, SLC35E3, SLC38A2, SLC39A1, SLC39A10, SLC3A2, SLC43A2, SLC44A2, SLC75A1, SLC7A7, SLC8A1, SLFN5, SLIRP, SLTM, SLU7, SMAP2, SMARCB1, SMARCC1, SMARCD3, SMC4, SMCHD1, SMCO4, SMDT1, SMG1, SMIM14, SMPDL3A, SNAP29, SND1, SNRPA1, SNRPB, SNRPC, SNRPD1, SNRPD2, SNRPD3, SNRPF, SNRPG, SNU13, SNX18, SNX2, SNX27, SNX3, SNX5, SNX6, SNX9, SOCS3, SOD1, SOD2, SON, SORL1, SOX4, SP100, SP110, SP140L, SPAG9, SPATA13, SPCS1, SPCS2, SPCS3, SPI1, SPN, SPNS1, SPTAN1, SQSTM1, SREK1, SRGN, SRI, SRP14, SRRM1, SRRM2, SRSF10, SRSF2, SRSF3, SRSF5, SRSF6, SRSF7, SRSF9, SSB, SSBP1, SSBP4, SSNA1, SSR1, SSR2, SSR4, SSRP1, ST13, ST3GAL5, ST3GAL6, ST8SIA4, STAG2, STAT1, STAT2, STAT3, STING1, STK10, STK17A, STK17B, STK4, STRAP, STT3B, STX11, STX4, STXBP2, SUB1, SUCLG1, SUMF2, SUMO1, SUN2, SUPT4H1, SVIL, SWAP70, SYAP1, SYF2, SYK, SYNE1, SYNGR2, SYTL1, TACC1, TADA3, TAF10, TAF15, TAF1D, TAF7, TAF9, TAGAP, TAGLN, TAGLN2, TALDO1, TAMALIN, TAOK1, TAOK3, TAP1, TATDN3, TAX1BP1, TBC1D1, TBC1D10C, TBCA, TBCB, TCEA1, TCF25, TCF7, TCF7L2, TCIRG1, TCP1, TENT4B, TENT5A, TERF2IP, TES, TESC, TFDP2, TFRC, TGFB1, TGFBR2, TGOLN2, THEMIS2, THUMPD1, TIMM17A, TIMP1, TIMP2, TIPARP, TKT, TLE3, TLE4, TLE5, TLN1, TLR2, TLR8, TM9SF3, TMA7, TMBIM4, TMBIM6, TMC6, TMC8, TMED3, TMED5, TMEM107, TMEM131L, TMEM134, TMEM147, TMEM14B, TMEM14C, TMEM165, TMEM170B, TMEM176A, TMEM176B, TMEM179B, TMEM208, TMEM230, TMEM50A, TMOD3, TMPO, TMSB10, TMSB4X, TMT1A, TNF, TNFAIP2, TNFAIP3, TNFRSF14, TNFRSF1B, TNFRSF8, TNFSF10, TNFSF13B, TNIP2, TNRC6B, TOB1, TOM1, TOMM20, TOMM22, TOMM7, TOR1AIP1, TPGS1, TPI1, TPM3, TPMT, TPPP3, TPR, TPT1, TRA2B, TRABD, TRAF3IP3, TRAPPC1, TRAPPC6A, TREM1, TRIB1, TRIM14, TRIM22, TRIM38, TRIM44, TRIM56, TRIR, TSC22D2, TSC22D3, TSEN34, TSLIG1, TSPAN14, TSPYL2, TSR2, TSTD1, TTC19, TUBA1A, TUBA1B, TUBA4A, TUBB, TUBB4B, TUFM, TXN2, TXNIP, TXNL1, TYMP, TYROBP, U2SURP, UBA52, UBAC1, UBAC2, UBB, UBC, UBE2D2, UBE2D3, UBE2E3, UBE2L6, UBE2N, UBE2R2, UBE2S, UBL5, UBXN1, UBXN4, UCHL3, UCP2, UFC1, UFL1, UFM1, UHMK1, UNC119, UNC93B1, UPP1, UQCR10, UQCR11, UQCRB, UQCRFS1, UQCRH, UQCRQ, URI1, UROS, USP15, USP16, USP25, USP48, USP7, UTRN, VAMP2, VAMP5, VAMP8, VAPA, VASP, VCAN, VCP, VDAC1, VDAC2, VEGFA, VEZF1, VIM, VMA22, VMO1, VMP1, VNN2, VOPP1, VPS13C, VPS28, VPS29, VPS35, VPS53, VSIR, WAC, WARS1, WAS, WASF2, WBP11, WDFY1, WDFY2, WDR1, WDR11, WDR26, WDR33, WDR74, WDR83OS, WIPI2, WNK1, WSB1, WTAP, XBP1, XPO1, XRCC6, XRN2, YBX1, YBX3, YIF1A, YME1L1, YPEL2, YPEL5, YTHDC1, YTHDF2, YWHAB, YWHAE, YWHAH, YWHAQ, YWHAZ, YY1, ZBED11, ZBTB1, ZBTB10, ZBTB43, ZBTB7A, ZC3H13, ZC3H15, ZC3HAV1, ZCCHC2, ZDHHC1, ZDHHC20, ZEB2, ZFAND2A, ZFAND2B, ZFAND5, ZFHX3, ZFP36, ZFP36L1, ZFP36L2, ZFX, ZFYVE16, ZNF106, ZNF217, ZNF331, ZNF385A, ZNF503, ZNF593, ZNF644, ZNF655, ZNF703, ZNF706, ZNF787, ZNHIT1
Column: mmc2.xlsx-Classical_Mo_-_cluster_I-Unnamed_0
Caption: CD14 (clusters 7, 11, and 16 in the initial UMAP of PBMC; Figure S5C; **Table S1**)  Table S1. Markers for identification of single cell clusters and markers differentially expressed with obesity at T3, related to Figure 3

Paper: PMC8233196 (part 1 of 5)
